Paper: PMC10357437
Gene lists read by software from the paper's tables and supplementary files (Rummagene). Names were converted to human gene symbols, whatever the organism studied; row order is not kept.

Column: ijmsv20p1009s1.xlsx-Table_S6-Unnamed_2
Caption: Supplementary tables  Click here for additional data file
Genes (221): ABHD5, ACAA2, ACP1, ADAMTS14, ADAMTS15, ADAMTS2, ADGRG1, AGO4, AHR, AHRR, AK2, AKT1, ALDH9A1, ANAPC1, APP, ARAF, ARHGEF1, ARID4B, ARPC1B, ATP6V0A1, ATP6V0E1, AURKB, BAMBI, BCL2, BCL2L1, BCL2L11, BDNF, BMPR2, CASP3, CAV1, CCL2, CCN2, CCND1, CCNE1, CD59, CDC14B, CDC25A, CDC42, CDK2, CDK4, CDK6, CDKN1A, CEBPA, CEMIP2, CHMP2A, CHP1, CHSY1, COL1A1, COL1A2, COL4A1, COL4A2, COL4A5, COL5A1, COL5A2, COL8A1, CREB1, CREB3L2, CSNK1D, CTNND1, CXCL8, CYP1B1, DDIT3, DFFB, DHCR24, DNAJC1, DNM2, DRAM1, DRD3, DSP, DUSP12, DUSP23, DVL2, E2F1, E2F2, E2F3, E2F5, ECI2, EGR1, EGR2, EIF3J, EIF4G2, ELF4, ELK3, ELOVL1, ESR1, EYA4, F11R, F2, FADS2, FANCD2, FOXA2, G3BP1, GAK, GLI3, GNAI3, GSK3B, GSN, GYS1, HADH, HADHB, HBP1, HDAC4, HDAC5, HES1, HMGA1, HMGA2, HMOX1, IGF2BP1, IQGAP1, ITCH, ITGB1, ITGB3, JAG1, JAK1, KCNJ16, KLK10, KRAS, LAMC1, LDLR, LDLRAP1, LMNB1, MAD2L2, MAP3K12, MAPK14, MARS2, MEF2D, MICA, MMP3, MTMR6, MYC, MYH9, MYLIP, MYO10, NCOA3, NEDD4, NEUROD1, NF2, NFIC, NME4, NRAS, NXN, PAK5, PAPSS2, PDGFA, PDGFB, PDLIM7, PGF, PGM1, PHF19, PODXL, POLD2, POLR2C, PPARG, PPP1R7, PRDM1, PRIM1, PRKD1, PTBP1, PTEN, PTGS2, PTPN12, RARG, RASSF5, RB1, RBL2, RDH10, RELA, RHOA, RHOB, RHOG, RUNX1, RYK, S1PR1, SEC11A, SEPTIN3, SIGMAR1, SLC16A1, SLC1A4, SLC25A13, SLC38A1, SMAD5, SMC1A, SMOX, SNAI2, SNAP23, SOX9, SP1, SPCS3, SPDL1, SQSTM1, STAT3, STOM, SUCLG2, TAF9B, TEAD1, TGFBR1, TGFBR2, THBS1, TJP2, TLN1, TLR4, TLR7, TNF, TNFRSF21, TP63, TPM2, TRIP11, TUBB6, TYMS, UGT8, USP48, USP49, VAMP3, VCAN, VEGFA, VEGFC, VIM, VPS37C, VPS39, WNT1, ZFP36L2
